Paper: PMC12574337
Source: Rummagene, which extracts columns of genes from supplementary tables. Genes are given as human symbols even where the study used another organism, and not in the table's order.

Column: rmdopen-11-4-s001.docx-0-ASXL1
Genes (11): CBL, CEBPA, CSF3R, DNMT3A, FLT3, GATA2, IDH1, IDH2, JAK2, KIT, KRAS

Column: rmdopen-11-4-s001.docx-0-NPM1
Genes (11): NRAS, PTPN11, RUNX1, SETBP1, SF3B1, SRSF2, TET2, TP53, U2AF1, WT1, ZRSR2
